Paper: PMC9742536
Source: Rummagene, which extracts columns of genes from supplementary tables. Genes are given as human symbols even where the study used another organism, and not in the table's order.

Column: Table_1.xlsx-Table_S4-Supplementary_Table_4_The_coefficient_of_29_genes_with_LLPSRS
Caption: Click here for additional data file
Genes (30): ANXA1, ARHGAP26, ATP6V1G3, BAIAP2, BCS1L, CAAP1, CNOT11, DAD1, DFFB, DHX16, DYRK4, EGF, HMG20B, HNRNPH3, HOXC8, ID1, NOL3, NPTX1, NSUN5, PEX2, PHGDH, PRMT6, RP1, RPS6KA1, SATB2, SUPT6H, TDP2, TRIM46, TRIM56, XPO5

Column: Table_1.xlsx-Table_S5-Unnamed_1
Caption: Click here for additional data file
Genes (792): ABAT, ABCA1, ABCB1, ABCB4, ABCC4, ABCD1, ABCG2, ABHD2, ABHD3, ABT1, ABTB1, ACACB, ACAP1, ACP5, ACTG1, ACTN4, ACTR3, ADAM12, ADAM28, ADAMTS12, ADCY1, ADCY9, ADCYAP1, ADGRE1, ADRM1, AHI1, AHNAK, AHSA1, AICDA, AIF1, AIM2, AKNA, AKR7A3, AKT3, ANK1, ANKRD22, ANP32B, ANXA5, APBA2, APBB2, APOBEC3A, APOD, APOL3, AQP3, AQP9, ARHGAP10, ARHGAP25, ARHGAP8, ASF1A, ASGR1, ASGR2, ATF2, ATM, ATP10D, ATP5F1B, ATP5MG, ATP6V1A, ATP6V1B2, ATP9A, AXL, B3GALT2, B3GAT1, BACH2, BASP1, BATF, BCL11A, BCL11B, BCL2, BCL2L1, BIRC3, BIRC5, BLK, BLNK, BLVRB, BMI1, BORA, BRIP1, BST2, BTG3, BTN2A2, BTN3A2, BTNL8, BZW2, C1GALT1C1, C1QB, C1QC, C1orf54, C2CD4A, C2CD4B, C3AR1, C5AR2, C5orf15, CA2, CALB2, CAMLG, CAMTA1, CAPG, CARD8, CASP3, CASP5, CASP8, CASQ1, CAT, CAVIN2, CBX6, CCDC88A, CCL1, CCL13, CCL14, CCL17, CCL18, CCL20, CCL21, CCL22, CCL23, CCL26, CCL3L1, CCL3L3, CCL4, CCL5, CCNA1, CCNA2, CCNB1, CCR2, CCR3, CCR5, CCR7, CCR9, CCT6B, CD101, CD109, CD160, CD180, CD19, CD1A, CD1B, CD1C, CD1D, CD1E, CD2, CD207, CD209, CD27, CD28, CD300E, CD300LB, CD300LF, CD302, CD33, CD36, CD37, CD38, CD3D, CD3E, CD3G, CD4, CD40, CD55, CD6, CD63, CD69, CD70, CD72, CD79B, CD8A, CD96, CDA, CDC14A, CDC25C, CDC5L, CDC7, CDH2, CDH3, CDHR1, CDK5, CDK5R1, CDKN2AIP, CDKN3, CEACAM3, CEACAM8, CENPF, CEP68, CETN3, CFL1, CFLAR, CFP, CH25H, CHGB, CHI3L2, CHST15, CLC, CLCN5, CLEC10A, CLEC17A, CLEC1A, CLEC4C, CLEC5A, CLEC9A, CLIC2, CMA1, CMKLR1, CNPY3, CNPY4, CNR1, CNR2, COCH, COL4A1, COX7A2L, CPA3, CR2, CREB1, CREB3L4, CREB5, CREBZF, CRTAM, CRTC2, CRTC3, CRYBB1, CSE1L, CSF1, CSF1R, CSF2, CSF2RA, CSNK2A2, CSTA, CSTB, CTBS, CTLA4, CTNS, CTPS1, CTSD, CTSG, CTSW, CTSZ, CXCL1, CXCL13, CXCR1, CXCR2, CXCR5, CXCR6, CYLD, CYP27A1, CYP27B1, CYRIA, CYSLTR2, CYTH1, DAB2, DAPP1, DARS1, DAXX, DAZAP2, DBNL, DCAF12, DCSTAMP, DDX17, DDX50, DDX55, DGKH, DGKI, DHFR, DLL4, DNAJB1, DOCK9, DOK5, DPP4, DPYD, DRC2, DTNB, DUSP2, DUSP5, DYNLL1, DYRK2, EGFL6, EIF1, EIF3M, EIF4A1, ELANE, ELAPOR1, ELMO2, ELMOD3, EMP3, ENG, ENPP1, ENTPD5, ERBB3, ESCO2, ETS1, EVI5, EWSR1, EXO1, EXOC6, EXOSC9, EZH2, EZR, F11R, F13A1, FABP1, FABP4, FABP5, FADD, FAM111A, FASLG, FCAR, FCER1A, FCER1G, FCGR1A, FCGR3B, FCRL2, FCRL4, FCRL6, FES, FFAR2, FGF18, FGF7, FKBP4, FLI1, FLT3LG, FN1, FOSL1, FOXP3, FPR1, FPR2, FRAT2, FRMD4A, FRYL, FST, FSTL1, FUCA1, FUT4, FUT5, FYB1, FYN, FZD2, FZR1, GABARAP, GADD45A, GALC, GASK1B, GATA2, GATA3, GBP3, GDE1, GDPD5, GEMIN6, GLDC, GLIPR1, GLS2, GLUD1, GM2A, GMPR, GNG7, GNLY, GOLGA8A, GPR137B, GPR27, GPRC5C, GPT2, GPX1, GRB2, GRIN1, GSS, GSTA4, GSTT1, GUCA1A, GUSB, GZMA, GZMH, GZMK, GZMM, H1-2, H4C12, HAL, HAPLN3, HAUS3, HBEGF, HDC, HDGFL2, HELLS, HES1, HEY1, HIGD1A, HIVEP2, HK3, HLA-DMB, HLA-DOB, HLA-DPA1, HLA-DPB1, HLA-DQA2, HLA-E, HNMT, HNRNPH1, HOXA1, HPGD, HRH1, HRH4, HS2ST1, HS3ST1, HS3ST2, HSD11B1, HSPA4, HSPB6, IARS1, ICA1, ICAM2, ICOS, IDH3A, IFI16, IFITM2, IFNG, IFT38, IFT80, IGF1, IGFBP5, IGL, IGSF6, IKZF1, IL10RB, IL12RB2, IL17A, IL17C, IL17F, IL17RA, IL17RC, IL17RE, IL1RN, IL21R, IL22, IL23A, IL26, IL2RB, IL32, IL34, IL3RA, IL5RA, ILDR1, INKA2, ISM2, ITGA2B, ITGA4, ITGB1, ITGB2, ITIH2, ITK, ITM2A, KANK2, KAT6A, KBTBD11, KCNH2, KCNK5, KDM4C, KIF11, KIR2DL1, KIR2DL3, KIR2DS1, KIR2DS2, KIR2DS4, KIR2DS5, KIR3DL1, KIR3DL2, KIRREL3, KIT, KLF12, KLF5, KLF9, KLHL21, KLHL7, KLRB1, KLRC1, KLRD1, KLRF1, KLRG1, KMT2A, KNTC1, KRT23, KRT80, KRT86, L1CAM, LAIR2, LAMC1, LAMP2, LCK, LCORL, LDB3, LDLRAD4, LEPROTL1, LGALS1, LILRB5, LIMA1, LIME1, LIPA, LMAN2L, LMNB1, LONRF3, LRBA, LRP1, LRP8, LRRC42, LRRN3, LSP1, LST1, LTA, LTK, MAF, MAGED1, MAGEH1, MAK, MAOB, MAP3K1, MAPK7, MARCKSL1, MARCO, MB, MBP, MEF2C, MEFV, METTL21A, MFAP3L, MGAM, MICAL2, MICAL3, MICB, MINPP1, MLPH, MLST8, MMP12, MMP15, MMP25, MNDA, MPL, MPO, MPZL1, MRC1, MRTFB, MS4A1, MS4A2, MS4A6A, MSRB1, MYC, MYL6B, MYO15B, MYO6, MYO7A, NAA16, NAP1L4, NCALD, NCOA4, NCR1, NDUFB9, NEFL, NEIL3, NFATC2IP, NFATC3, NFATC4, NFKBIA, NKG7, NME8, NOL11, NOS2, NOTCH3, NPL, NPR1, NR0B1, NTRK1, NUCB2, NUDT9, NUF2, NUP107, OFD1, OGT, OSBPL10, PASK, PCM1, PCNX1, PDCD1, PDGFRL, PDIA4, PDPN, PELO, PF4, PGGHG, PHC3, PHEX, PHF10, PHRF1, PIK3IP1, PKM, PLEK, PMCH, PNOC, PNPLA6, POLR2J2, POMT1, PORCN, PPARG, PPFIBP2, PPM1H, PPP1R2, PPP2R5C, PQBP1, PRC1, PREP, PRF1, PRG2, PRKCQ, PROK2, PRR5, PRSS23, PSAT1, PSMC4, PTGDR2, PTGIR, PTGIS, PTGS1, PTPN13, PTRH2, PVALB, QRSL1, RAB1A, RALB, RAP1GAP, RARA, RBM3, RCOR3, REPS1, RETNLB, RGS1, RHOA, RNASE2, RNF128, RNF141, RORA, RPA1, RPL37A, RPP38, RPS24, RPS7, RPS9, RRP12, RTKN2, RUNX2, RUNX3, S100A12, SAMSN1, SCG2, SCN3A, SDCBP, SEC14L1, SEC24C, SELL, SERTAD2, SETD7, SF1, SFXN3, SGCB, SH2D1A, SH2D6, SH3TC1, SIAH1, SIGIRR, SIGLEC1, SIGLEC14, SIGLEC5, SIGLEC6, SIK1, SIRPA, SIRPG, SKAP1, SLA, SLAMF9, SLC15A2, SLC15A3, SLC16A7, SLC18A2, SLC24A3, SLC25A12, SLC25A37, SLC39A14, SLC7A10, SLC7A6, SLC7A7, SLC7A8, SMAD1, SMAD2, SMAD4, SMCO4, SMPD3, SNRPD1, SNURF, SORL1, SOX5, SPCS3, SPIB, SPP1, SRA1, SRSF10, SRSF7, ST8SIA1, ST8SIA4, STAB1, STAT5A, STAT5B, STEAP4, STK39, STX16, STX4, SYNGR3, SYNJ1, SYT17, TACSTD2, TAL1, TBC1D5, TBCC, TBCD, TCL1A, TEX264, TFEC, TGIF1, THADA, THBD, THBS1, THBS4, THUMPD1, TIMM13, TIMM8A, TIPARP, TIPIN, TKTL1, TLE5, TLR9, TMBIM6, TMC6, TMED2, TMEM259, TNFAIP2, TNFRSF10C, TNFRSF11A, TNFRSF17, TNFRSF6B, TNFSF14, TNIP2, TOGARAM2, TOX, TOX4, TPK1, TPSAB1, TPSB2, TRA, TRADD, TRAF3IP3, TRAT1, TREM1, TREM2, TREML1, TREML4, TRIB2, TRMO, TSC22D3, TSHR, TSLP, TXK, UBA52, UBASH3A, UBD, UBE2L3, ULBP1, UPK3A, UPP1, UQCRB, USP9Y, VAMP2, VASH1, VCAM1, VIM, VNN1, VNN2, VWA5A, WDHD1, WIPF1, WNT5B, XPO6, XRCC6, YBX2, ZAP70, ZBTB16, ZBTB32, ZCRB1, ZEB1, ZFP36L2, ZNF22, ZNF609, ZNF764, ZNF91

Column: Table_1.xlsx-Table_S8-Unnamed_1
Caption: Click here for additional data file
Genes (329): ABL1, ACVR1B, ACVR2A, ADAM10, ADAM17, AJUBA, AKT1, AKT1S1, AKT2, AKT3, ALK, AMER1, APC, APH1A, APH1B, ARAF, ARHGAP35, ARRDC1, ATM, AXIN1, AXIN2, BRAF, CBL, CBLB, CBLC, CCND1, CCND2, CCND3, CCNE1, CDK2, CDK4, CDK6, CDKN1A, CDKN1B, CDKN2A, CDKN2B, CDKN2C, CHD4, CHD8, CHEK2, CIRSR, CNTN1, CNTN6, CRB1, CRB2, CRB3, CREBBP, CSNK1D, CSNK1E, CTBP1, CTBP2, CTNNB1, CUL1, CUL3, DAB2IP, DCHS1, DCHS2, DEPDC5, DEPTOR, DKK1, DKK2, DKK3, DKK4, DLK1, DLL1, DLL3, DLL4, DNER, DTX1, DTX2, DTX3, DTX3L, DTX4, DVL1, DVL2, DVL3, E2F1, E2F3, EGFL7, EGFR, EIF4EBP1, EP300, ERBB2, ERBB3, ERBB4, ERF, ERRFI1, FAT1, FAT2, FAT3, FAT4, FBXW7, FGFR1, FGFR2, FGFR3, FGFR4, FHL1, FLT3, FNTA, FNTB, FRAT1, FRAT2, FZD1, FZD10, FZD2, FZD3, FZD4, FZD5, FZD6, FZD7, FZD8, FZD9, GRB2, GSK3B, HDAC1, HDAC2, HES1, HES2, HES3, HES4, HES5, HEY1, HEY2, HEYL, HIPK2, HMCN1, HRAS, ICMT, IGF1R, INPP4B, INSR, INSRR, IRS1, IRS2, ITCH, JAG1, JAG2, JAK2, KAT2B, KDM5A, KEAP1, KIT, KRAS, KSR1, KSR2, LATS1, LATS2, LEF1, LFNG, LGR4, LGR5, LIMD1, LLGL1, LLGL2, LRP5, LRP6, LZTR1, MAML1, MAML2, MAML3, MAP2K1, MAP2K2, MAPK1, MAPK3, MAPKAP1, MDM2, MDM4, MET, MFAP2, MFAP5, MFNG, MGA, MLST8, MNT, MOB1A, MOB1B, MRAS, MTOR, MXD1, MXD3, MXD4, MXI1, MYC, MYCL, MYCN, NCOR1, NCOR2, NCSTN, NDP, NF1, NF2, NFE2L2, NOTCH1, NOTCH2, NOTCH3, NOTCH4, NPRL2, NPRL3, NRARP, NRAS, NTRK1, NTRK2, NTRK3, NUMB, NUMBL, PDGFRA, PDGFRB, PDK1, PEA15, PEBP1, PIK3CA, PIK3CB, PIK3R1, PIK3R2, PIK3R3, PIN1, PLXNB1, PORCN, PPP1CA, PPP2R1A, PSEN1, PSEN2, PSENEN, PTEN, PTPN11, PTPN14, RAC1, RAF1, RAPGEF1, RAPGEF2, RASA1, RASA2, RASA3, RASAL1, RASAL2, RASAL3, RASGRF1, RASGRF2, RASGRP1, RASGRP2, RASGRP3, RASGRP4, RB1, RBPJ, RBPJL, RBX1, RCE1, RET, RFNG, RHEB, RICTOR, RIT1, RNF43, ROS1, RPS6, RPS6KA3, RPS6KB1, RPTOR, RSPO1, SAP30, SAV1, SCRIB, SFRP1, SFRP2, SFRP4, SFRP5, SHC1, SHC2, SHC3, SHC4, SHOC2, SKP1, SMAD2, SMAD3, SMAD4, SNW1, SOS1, SOS2, SOST, SPEN, SPRED1, SPRED2, SPRED3, STK11, STK3, STK4, TAOK1, TAOK2, TAOK3, TCF7, TCF7L1, TCF7L2, TEAD1, TEAD2, TEAD3, TEAD4, TGFBR1, TGFBR2, THBS2, TLE1, TLE2, TLE3, TLE4, TP53, TSC1, TSC2, WIF1, WNT1, WNT10A, WNT10B, WNT11, WNT16, WNT2, WNT3A, WNT4, WNT5A, WNT5B, WNT6, WNT7A, WNT7B, WNT8A, WNT8B, WNT9A, WNT9B, WTIP, WWC1, WWTR1, YAP1, ZNRF3
